Gene lists read by software from the paper's tables and supplementary files (Rummagene). Names were converted to human gene symbols, whatever the organism studied; row order is not kept.

Genes (194): ADAM10, ADAT1, AKAP13, APC, APOOL, AQR, ARHGAP29, ARHGAP42, ARHGAP5, ARHGEF12, ASXL2, ATE1, ATF2, ATF7, ATF7IP, ATRX, BDP1, BIRC6, BLOC1S1, BLTP1, BOD1L1, BPTF, CCDC12, CCDC167, CCDC186, CCNT1, CDKL5, CELF1, CHD6, CLASP1, CLOCK, CREBRF, CTDSPL2, CTNND1, DCUN1D1, DDI2, DHX33, DMXL1, DOCK5, DPP8, DPY19L3, EDF1, EFCAB14, EMSY, EP300, EPC1, EPC2, ERC1, ERCC6L2, ERN1, ETV3, EXOC6B, EYA3, FAM168A, GMCL1, GPATCH8, GPR176, GTF2A1, HACD2, HEATR5B, HERC2, HIPK1, HIPK3, HIVEP1, IL6ST, IPMK, IREB2, JMJD1C, KIDINS220, KIF27, KIRREL1, KLHDC10, KLHL11, KLHL28, KMT2C, KMT2E, KRTCAP2, LAMTOR4, LATS1, LEPROT, LIMS1, LMBRD2, LMTK2, LTN1, MACF1, MAGI1, MAN1A2, MAN2A1, MAP3K2, MED13L, MEF2A, MGAT5, MIGA1, MINDY2, MORC3, MRPL14, MRPL52, MRPL55, MRTFB, MYO9A, MYSM1, N4BP2, NBEAL1, NCOA2, NEU3, NFIC, NHLRC2, NPAT, NR2C2, NR3C1, OSBPL8, PAFAH1B2, PALM2AKAP2, PFDN5, PIK3C2A, PIK3CA, PIKFYVE, PKN2, POLK, POP7, PPTC7, PRKAR2A, PROX1, PSMB3, PTAR1, PTPN11, RAD54L2, RALGAPA2, RAPGEF6, RASA2, RC3H2, REL, REST, REV3L, RIF1, RNF111, RNF168, RNF169, ROCK1, ROCK2, ROMO1, RPS19BP1, RSF1, RSPRY1, SBNO1, SCAF11, SCYL2, SECISBP2L, SEPTIN10, SERF2, SERINC3, SHPRH, SKIC3, SLC25A40, SLC30A4, SLK, SMG1, SON, SPATA13, STAG1, STRN, SURF2, TAF1L, TAOK1, TBCEL, TCF12, TGFBRAP1, TJP1, TOR1AIP2, TRAF6, TRAPPC8, TRIM44, TTBK2, TXLNG, UBR1, UBXN7, UEVLD, UHMK1, USP12, VPS13C, ZDHHC20, ZFP91, ZFR, ZKSCAN8, ZNF281, ZNF366, ZNF41, ZNF524, ZNF619, ZNF641, ZNF689, ZNF699, ZNF791, ZNF800
Column: aging-14-203853-s002.docx-0-Correlated_Gene
Caption: to TEAD family to create a PPI network by using STRING and Cytoscape software (**Supplementary Table 2**)

Paper: PMC8833120
